Paper: PMC11367107
Gene lists read by software from the paper's tables and supplementary files (Rummagene). Names were converted to human gene symbols, whatever the organism studied; row order is not kept.

Column: main.nxml-Table_1-Gene
Genes (38): AARSD1, ANO3, ANO5, AOC3, BBOX1, BRCA1, CCDC34, CMAS, CSMD1, DAAM2, DLK1, FANCF, FIBIN, G6PC1, GAS2, IFI35, INHBA, IRX2, KCNK17, KCNK5, KIF6, LGR4, LIN7C, LRPPRC, MPP2, NBR1, NELL1, PTGES3L, RND2, RPL27, RUNDC1, SLC17A6, SLC5A12, SVIP, UNC80, VAT1, ZFHX3, ZNF624
